Gene lists read by software from the paper's tables and supplementary files (Rummagene). Names were converted to human gene symbols, whatever the organism studied; row order is not kept.

Genes (398): CX3CR1, BCL2L11, IL17A, JAML, KLF2, KLRG1, CTAG2, HLA-DQA2, FCGR1A, TLR7, CD40LG, CXCR6, IL21, PTPRCAP, LMNA, RPS6, POU2AF1, LILRB1, RIGI, IDO2, CD163, IL7R, STAT5A, CD86, IFITM2, AIF1, CCR4, VSIR, C1QA, GAGE12F, PIK3CA, ID3, BCL6, CD27, CD8A, EIF2AK2, HLA-DOB, TIGIT, IL2, CA4, TFRC, CYBB, KIR2DL1, IFI35, EGR3, TNFSF4, HIF1A, PDCD1LG2, CD274, HGF, SLAMF7, IGF1R, TBP, GAGE2C, MIF, IKZF3, PTPRC, TNFSF9, NOS2, DMBT1, IFNB1, TWIST1, RORC, CD3D, CCL21, S100A8, SRGN, CD247, CEACAM8, CCL20, POLR2A, IL4, IRS1, LST1, CD8B, ITGB7, PTEN, HLA-DRB1, GPR18, IKZF4, IFI6, NECTIN2, G6PD, NFATC1, CXCL9, IL12A, HLA-A, MAGEA4, FCRLA, PTPN7, OAS1, LYZ, CXCL11, MYC, GAGE2E, MAGEA1, PDCD1, VEGFA, HLA-DPB1, PCLAF, HERC6, FAS, MAGEA3, FCGR3B, HMBS, SAMHD1, CXCL13, CDKN2A, SLAMF8, HLA-B, BCL2, IL17F, CRTAM, NRP1, CXCR3, CIITA, MAD2L1, FOXO1, CXCL10, TNF, CDKN3, IFIT2, MAPK14, FCGR3A, OAS3, GNLY, GZMH, BST2, CD40, BRCA2, VCAM1, BRCA1, CTLA4, ZBTB46, CCR5, ICAM1, C1QB, IFITM1, IRF9, GAGE2A, MPO, MELK, CD1D, STAT6, DGAT2, FOXM1, LY9, TNFSF13B, CXCL8, ITGB2, CD209, AXL, TNFRSF9, IKZF1, IRF4, ADORA2A, CD44, MADCAM1, IL13, PSMB9, KLRF1, CCR6, HLA-DRA, CBLB, CD79B, KRT7, IFIT3, CCL17, CD160, OAS2, BATF, LCK, ITGA1, EOMES, KIR2DL2, CD28, CD3E, STAT4, IL2RA, MMP9, GZMA, VTCN1, TNFAIP8, IFIT1, MRC1, NOTCH3, CD37, CTSS, IFNG, ALOX15B, ITGAX, CD2, TNFRSF14, CEACAM1, CD74, CDK1, SNAI2, TBX21, GAGE13, CD33, KIR2DL3, NCR1, GZMK, ISG15, PTGS2, FYB1, B3GAT1, FUT4, ENTPD1, HLA-DQA1, SIT1, GBP1, CCL4, CD80, GAGE1, IL7, CCL22, ARG1, TLR9, IFNA17, CD6, MLANA, IL1A, ZEB1, KREMEN1, KLRB1, S100A9, FASLG, IFI44L, CD70, CD63, FOXP3, LAMP3, EBI3, HLA-C, PECAM1, BTLA, SDHA, CXCR2, CD53, TNFRSF18, LRP1, LAPTM5, CD83, NKG7, ZAP70, CD1C, SH2D1A, NFKBIA, TNFRSF4, HAVCR2, PYGL, CD276, BAGE, PTK7, PRF1, PTPN6, MAGEC2, CD22, CXCR4, GAGE12I, TRIM29, KLRK1, CIMAP2, TGFB1, M6PR, PTPN11, HLA-DQB2, TNFSF14, MS4A1, SKAP2, MAGEA10, IL22, ITGAM, GAGE10, HLA-DMB, HLA-DPA1, CD52, FCER1G, CD4, SSX2, ISG20, TNFRSF17, EFNA4, NCR3, GADD45GIP1, HLA-DOA, KLRD1, CCNB2, IGSF6, TUBB, TDO2, SNAI1, RB1, PVR, CCR1, FCGR2B, ABCF1, TOP2A, HLA-F, ADGRE5, ITGB1, EGR2, LCN2, NTN3, CD68, TP63, ITGAL, SH2D1B, PIK3CD, TYROBP, STAT3, IDO1, CCR7, IKZF2, IL3RA, LAMP1, TCF7, NCF1, KRT5, CX3CL1, ID2, IL6, ICOS, IL10RA, SELL, CLEC4C, CD226, CCL2, GRAP2, CSF1R, TNFSF10, IRF1, TNFSF18, HLA-E, CD19, GZMB, CD79A, TAP1, IL23A, JCHAIN, CCL3, STAT1, ICOSLG, PRDM1, CSF2RB, IL15, EGFR, CXCR5, CD14, CD3G, LILRB2, CD38, TARP, LAG3, IFIH1, IL18, TLR3, TLR8, CCR2, CXCL1, GUSB, CCL18, CORO1A, CMKLR1, IL10, NCAM1, PGF, GATA3, CD48, MTOR, MX1, MMP2, MKI67, MAPK1, PMEL, TAGAP, ITGAE, IFI27, LRG1, NT5E, IL2RG, HLA-G, BUB1, XAGE1B, CD244, CCL5, HLA-DMA, CD47, IL1B, CTAG1B, MAGEA12, IL2RB, GAGE12J, AKT1, ITK, IL12B, CD69
Column: oncotarget-08-3197-s004.xlsx-Suppl_Table_3-Gene_Symbol
Caption: immunological processes including TCRS, tumor infiltration by immune cells, and other key immune functions (**Supplementary Table S3**)

Paper: PMC5356875
